Paper: PMC9676279
Gene lists read by software from the paper's tables and supplementary files (Rummagene). Names were converted to human gene symbols, whatever the organism studied; row order is not kept.

Column: main.nxml--E3_ligase
Caption: cancers (Figure 5) and colorectal cancers. We summarize PROTACs applied to gastrointestinal cancers in **Table 2**  Application of PROTACs in gastrointestinal cancerVHLCRBNVHL and CRBNBRD4X proteinEGFR and PARPCREPTBRDsSLUGZQO1, ZFP91CDK6BCL-xLCDK9HDACsPARP-1PD-L1SF3B1
Genes (10): BRD4 CD274 CDK6 CDK9 CRBN PARP1 RPRD1B SF3B1 SNAI2 VHL
